Gene lists read by software from the paper's tables and supplementary files (Rummagene). Names were converted to human gene symbols, whatever the organism studied; row order is not kept.

Genes (10): B2M, CPEB1, FTH1, GAPDH, GPX4, HMOX1, NFE2L2, SLC7A11, SQSTM1, TWIST1
Column: ijbsv20p3156s1.pdf-3-Gene_name

Paper: PMC11186365
